Paper: PMC9814129
Gene lists read by software from the paper's tables and supplementary files (Rummagene). Names were converted to human gene symbols, whatever the organism studied; row order is not kept.

Column: fnagi-14-1033128.nxml--Key_TFs
Caption: database; HIF1A was both the hub target gene and transcription factor (Figure 12A and **Table 2**)  Key transcription factors of 8 verified hub target genesHIF1ACREBBPSTAT3JUNTFAP2ASTAT1RELAEGR1NFIL3SP1ETV4ATF2ETS2USF2BRCA1NFKB1CREB1ARSP3
Genes (19): NFIL3, ATF2, NFKB1, USF2, BRCA1, TFAP2A, ETV4, AR, CREB1, EGR1, HIF1A, JUN, STAT3, CREBBP, SP3, STAT1, SP1, ETS2, RELA
